Paper: PMC9633873
Gene lists read by software from the paper's tables and supplementary files (Rummagene). Names were converted to human gene symbols, whatever the organism studied; row order is not kept.

Column: main.nxml--Gene
Caption: 2 −ΔΔCT method. The primer and probe sequences of tested genes were listed in **Table 2**  Oligonucleotide primers and probes used for qPCRRPLP0Reverse Primer (5’→3′)Probe (5′FAM/3′TAMRA)COL2COX-2ACANPRG4COMPIL-6IL-8
Genes (6): ACAN, COMP, IL6, PRG4, PTGS2, RPLP0
